Paper: PMC11793774 (part 25 of 25)
Gene lists read by software from the paper's tables and supplementary files (Rummagene). Names were converted to human gene symbols, whatever the organism studied; row order is not kept.

Column: ppat.1012456.s013.xlsx-pDC-Unnamed_0
Genes (974): PECAM1, AP1S3, IER3, USP22, WDR83OS, MAP3K8, GNAL, RPS20, RBM17, VAMP3, PTRHD1, PTPN22, MBD3, TBC1D10B, MTREX, MED13L, ACKR3, WFDC2, SRSF5, NR4A2, H3C4, BCL2A1, TNFSF8, SDHB, HNRNPU, AHI1, IRF2BP2, PRPS2, RAB11FIP1, TMEM51, WDR47, RFLNB, LPGAT1, SH3PXD2B, DCTN4, ISG15, C1D, ANXA6, SLC25A44, ANO6, COMMD6, CALR, SIRAL2, DNAJB1, LSG1, BASP1, NOC3L, CYB5A, ANO10, GALC, ISCA1, TMEM131, PHIP, ATP13A2, EPB41L1, IRF1, TMEM242, ST8SIA4, TUBA4A, TPM2, RAP2B, RPSA, CDK14, PRPSAP2, OFD1, PLK3, NDEL1, TENT5C, TLR7, SELL, SMYD3, PTPN18, UBAC2, CDK5R1, KMO, MBTD1, GPRC5C, RNF145, GTF2I, PPP4R1, ADA, CYP2U1, WDR13, MT-ND6, TXNRD1, SRSF10, PDE4A, RFTN1, EZR, ID2, MRPS34, SPAG9, CDC27, CCDC6, ETNK1, TGFBR1, MAPRE2, IMP4, SERPINB1, RPL37A, PPM1M, ELF1, FBXO6, SAMTOR, JKAMP, ZBTB7A, GZF1, ZFP36L1, AAK1, IRF4, SERPINI1, PDCD1, GPX1, MAP2K3, MAF1, BHLHE40, EIF4A3, SDHA, SYNGR2, HOMER1, KCNE3, H2AC8, GMPPB, TRIM25, ZNF292, PSME2, MTCH2, ARHGAP24, MCL1, WWOX, NAGA, IFI27, DENND4A, GON7, PRKAR1A, RPRD2, GLMP, CCDC50, RDH11, PLEK, RPS6KA4, PXDC1, RHOB, CDH15, ELL2, GUCA1B, SS18L1, RABGEF1, CD79A, KANSL1L, SPOP, MGRN1, VAMP8, CYB561A3, SIK3, MED29, SUCO, NXPE3, MAN1A1, DNAJB6, HPCAL1, RRBP1, KLF2, ABLIM1, MMADHC, PTCRA, FDX1, FARP2, EXOC6, SLC71A2, RGS18, YPEL5, STK24, SNAP29, CA5A, NSD3, UFL1, PTP4A1, NDUFAF8, MMD, ERN1, ARHGAP25, IFNGR1, RPL35, APEX1, S100A13, PLIN3, SFTPC, JPT1, NGFR, MT-ND3, MAP3K21, SFTPB, PTPRA, NAXE, CWF19L2, TAPBP, ZDHHC17, CTSB, RTRAF, DNAJB4, TIGAR, KIF5B, PREB, SRP14, TSPAN13, JMY, RBBP4, RTN3, EVI2B, BTG1, TSPAN33, SCT, PLEKHD1, APOL2, H1-5, RUFY3, PCSK6, MRPL57, GFRA1, MZB1, THADA, SAMHD1, IFI27L2, SEPHS2, AOPEP, TNFRSF1B, NMRAL1, BCL7A, MAP3K1, UGCG, RPS9, VPS36, ARHGAP26, RYR2, PIK3CG, MLEC, KDM6B, IL18R1, H2AC6, SARAF, MPPED2, KCNQ1, TBC1D5, PKN2, ARHGEF2, PER1, DNTTIP2, RPL27, PIP4P1, KAT2B, NHERF1, MAGEH1, TEX2, ARL11, DOCK10, RARRES1, SLC2A1, CDKN1C, SRP9, ATP2A3, ABHD15, CD68, CNOT8, IGFBP7, CTNNA1, ZRANB2, PDE4B, MPRIP, MBD5, TWF1, SLC38A2, EP400, LAMP1, TGFBR3, HSP90AA1, LSM5, SASH3, SSTR2, CTSA, CRTAP, CBX4, RPS24, AKAP13, SOCS1, ARL14EP, DDX24, CEP85L, DUSP5, TIAL1, PSMA7, TIPARP, GRN, MT-ATP8, TNFAIP2, NUFIP1, SUSD1, ARB2A, HS3ST1, FOXRED1, CCDC186, DTX2, ALCAM, MGP, S100A10, MXD1, PNRC2, COMMD10, CUTA, HPS6, NIBAN1, IDH3A, SLC61A1, MGAT1, RELL1, ETF1, MRPL17, CTSZ, HSPB1, TRAPPC2L, STK17A, ADGRG5, HERPUD1, MYOM2, AREG, MFSD11, NFIL3, CCNH, ZNF331, PHC3, MT-ND4, AXL, ENO2, DAP, GSTK1, IFI6, IL15RA, ENTREP2, GEM, HNRNPUL1, RASSF2, HSPA5, KRABD4, AMZ2, DIPK2A, RGS7, FBXW11, GCC2, BOLA2B, HNRNPA0, SFPQ, FNTB, ZNF268, NDUFS8, PARP15, NT5C2, CEP78, CIITA, PROS1, NUDT22, PDIA6, RAB1B, GGCT, FOSL2, CD3E, RAB31, TTC19, NUAK2, RAB5A, CAPZA2, TRMT112, ZFP36, BRAF, SLX1A, HSH2D, IKZF1, HES4, RILPL2, ARF4, DNAJC10, IL1R1, CR2, EOLA2, NCF4, SHTN1, DNAJC7, SSBP4, MESD, NDUFB3, EIF5, SPATS2L, ITGB7, LRRC47, DECR1, MFSD1, CCND3, DYNC2I2, TXNIP, CLCN7, LAP3, NFKBID, NPC1, MAML3, SLC29A1, H2AX, GPBAR1, CCDC69, LSM10, CD8A, LCORL, BABAM1, SSBP2, RNASE4, ITGB2, NIBAN3, CXCR4, PLA2G2D, ETV3, PRPF38B, CACNB4, ADORA2B, RESF1, CEBPD, ZNRF2, RPL3, FMNL1, POLR3E, PIK3R5, CAP1, GPHRA, PPP1R15A, MRPL54, AUTS2, RNF126, RPL23A, TSNAX, RNF38, SLC35E1, TFCP2, CDKN1A, COQ10B, RAB27B, COTL1, H2BC12, MX1, NCOA3, PLCD1, WDR70, FUT7, RPL28, BRD9, BANP, BLOC1S5, CIB1, KLF10, TRIM72, CCT8, WNT10A, ZFAND5, OXSM, GPBP1, NRARP, LILRA3, IL2RG, DUSP2, PELI1, BLK, TUBGCP2, FGR, MMP17, LDLRAD4, UBB, GZMB, HYCC1, CNP, SMG6, DHRS9, SUSD6, ARHGAP31, ADCY3, PSMA6, TAF6L, ARAP2, B3GNT2, ACTG1, MAD1L1, DNAJC19, DCN, NPC2, SLC44A2, S100A6, USP36, GCN1, USP9X, HSPA8, CDK17, METRNL, NR4A1, ARFGAP3, G3BP1, LYN, SIAH2, MIIP, GPR174, PAF1, MVP, SOCS3, NT5C, ATP6V0E1, PPP1R10, CHPF, SYTL3, UBE2Q2, SUCLG1, RGCC, GPR65, NLRP1, TOB1, EXOC6B, ENY2, DSC3, THBD, SIPA1L2, S100A2, PARP6, DFFA, GTF2F1, ARHGAP32, ARF6, MAP4, FBXO34, RAPGEF1, BANK1, SLC35A1, SLC35F3, EMILIN2, TRAF7, RRP7A, LMF2, CHMP4B, FCRLA, GALNT3, SUCLG2, EGLN3, PIMREG, MRPL34, PTPRJ, RBM38, CYB561D2, ETS1, HERC5, APBB1IP, ABHD13, TMEM8B, NAGK, TXNL4A, BMF, ATP5F1A, BCL11A, RIBC2, MBP, PHB1, ISG20, TM9SF2, ATP2B4, DDX3X, MT1X, CHRNE, ABCB10, CD81, ZNF627, SQSTM1, SH2B3, PTEN, KIF13B, REL, HRH2, CTDP1, NEDD4L, MAD2L2, NR3C1, TMEM268, TBC1D8, TANGO2, ARHGAP27, GNA13, FMNL2, GABARAP, ATF5, RIC1, ZBED1, TOP2B, CCR10, RECQL5, SLAMF7, DEF6, PKIB, BCL2, TBC1D9, EMP3, SLA2, CRYL1, RPN1, RAP1A, PYURF, IL7R, PRMT9, ZFC3H1, CASS4, LY96, SPCS2, ZNF555, ACSBG1, NCF1, CDC42SE1, SGTA, NUCB2, PLAUR, RPS21, ARMC1, RBM33, RPS5, SFMBT2, CEBPZ, SEMA7A, PIAS4, FGFR1, RBSN, UBE2S, RGS10, MRTFA, OSBPL8, RGS1, NXN, MYO1G, H1-3, PRKCE, PIM3, FAM241A, AEBP1, CD63, CLCN5, NDUFA10, MT-CYB, GADD45A, FKBP15, UHMK1, IFI30, H1-2, SLC7A5, DOK2, MARCKSL1, MT-CO1, KIFC1, CAPN7, TAX1BP3, MRC1, RPL13A, PTPRE, CORO1A, SLC39A10, VMO1, LRIG1, H1-4, SCLT1, ADAM19, NFKBIA, CCNL1, SRGN, GSPT1, TGFBI, THEMIS2, EIF2B3, LUC7L3, HNRNPDL, REPIN1, ADA2, OST4, ZHX2, CXCL16, ARHGEF3, TUBB2B, TAMALIN, FURIN, MRPL4, RNF138, NHLRC2, TAOK3, EPM2AIP1, LNPEP, ARID5A, SAT1, PPP1R18, ATP9B, BCL2L11, RPS13, LSM8, SH2D3C, CCNI, TUBA1A, H2BC18, GTF2H5, PTPN1, MID1IP1, S100PBP, PMEPA1, SLC66A2, GNA15, CSRNP1, SPCS1, BAG1, ARL5B, NCOA7, DOCK8, TRIM5, CR1, RPL31, JUN, CCDC59, SLC35E2B, TRIM28, MPEG1, HSD17B4, PCMT1, RNF19A, CIAO2A, SNX9, CCT3, ABCC1, CTSD, MS4A6A, ERCC1, ZFR, VIM, MTMR9, ETS2, TTC39C, GALNT2, MRPS26, DUSP1, ST6GAL1, PXK, LSP1, MGMT, OSTC, LRRC26, ACAP1, CFP, ZMIZ1, PRCP, CAST, RBPMS, COXFA4L3, ZFP36L2, RRP1B, IRF7, PIGS, DTNBP1, TMEM203, RPS28, GPR183, SEL1L3, SYNJ2, SKIC3, RPS12, CBX6, RPL26, PRKD1, VPS28, MLLT11, MNMIP1, CHID1, RAB11FIP4, FUNDC2, LONRF2, CCL4L1, CYP27A1, ECHDC1, JCHAIN, FAM53C, JMJD1C, RASGEF1B, KLF4, CDKN2D, ESYT2, FLAD1, ST13, IFNAR2, ANXA2, SRSF7, CCR2, NDUFS6, PARVB, CLPX, RPN2, WDR1, DDX3Y, KLF16, CREM, RCOR1, EAPP, TAPBPL, ITM2C, FOS, HEATR6, HNRNPF, CYBC1, ACTB, LTBP4, VWA3B, NFKB1, CEP85, APLP2, SLC38A1, ZBTB18, BRMS1, DNAJC27, MSRB3, SUPT16H, RNF130, HIVEP1, MGAT4A, BRD7, TRAF3, ADAM22, MRPS6, TMED2, CNTRL, SETBP1, SRRM2, CD37, KLRF2, PZP, PTMS, DYNLT1, CTBP1, ALG13, CKS2, ARPP21, ALOX5AP, PTGDR, MKKS, NDUFB5, DDIT4, CRIP1, OASL, SOX4, PITPNA, IFIT2, SLC39A1, RNF139, SPTLC2, STT3A, IPMK, SPRY2, NAPSA, CDC50A, NELFA, RNF11, CHD9, OXR1, CSK, CST3, VSIR, SVIP, PPM1D, TIPE2, AHNAK, TLE1, COXFA4, ATF6B, SULF2, LNX2, MT-ND4L, DIPK1A, USP37, MT-CO2, TLR9, MBNL1, CNTNAP2, TPM4, IDH2, ABRACL, PDE4D, ZC3H10, PRXL2A, ATP10A, MT2A, EPHB1, CCR3, ZC3HAV1, ADCY7, CD83, TNNI2, NR4A3, MILR1, MAP3K11, ACSL1, MTHFD2, ABCD2, PIK3AP1, SERPINB9, TMEM222, YPEL3, PHF23, RB1, B3GNT7, CASP12, MYCBP2, SH3BP5, TRIB1, TP53I13, SYPL1, NFATC2, ARHGAP6, IFNAR1, TGFB1, FLI1, GAS7, EMD, CPNE3, RGS2, CFD, DYNLL1, CD38, TMEM132A, GPALPP1, JARID2, RPL5, MX2, THYN1, PLXNC1, HSD17B11, ATOSA, SDHAF2, TECR, XYLT1, RABL6, ST3GAL4, KIAA0930, EIF3L, ADAM8, SMARCA2, ATF3, FOSB, PRDX5, KIAA0040, PIAS1, PSMG4, PPP4R3A, HVCN1, MIDN, JUNB, IL6ST, CHCHD7, ELK3, RETREG3, SART1, SLC2A3, N4BP2L1, PEBP1, TMC4, ERGIC2, PDIA4, BPHL, RPL19, SLC35B2, SAMD9L, JUND, CRACDL, CCT4, CIMAP1B, ZNF296, OXA1L

Column: ppat.1012456.s013.xlsx-Pericyte-Unnamed_0
Genes (376): DGKG, ANXA6, ABLIM1, PDZD2, MAST4, FGF1, FST, JMJD1C, MYO9B, RUSC2, SCARA3, NCOA3, RNASE1, EFCC1, MT2A, FAP, HSPH1, TNFSF9, NCALD, RNF144A, CCN2, RPL39, SLIT2, SEMA6D, RASL11A, RGS6, IGFBP4, IGFBP2, PID1, SLC40A1, EPB41L2, CSRNP1, ZYX, KCTD12, ADAMTSL3, PTEN, GUCY1A1, EGR1, HUNK, ARSJ, MX1, MT-CO2, ADAMTS1, SAT1, SOCS2, CXXC5, NR2F1, CYRIA, MT-CO3, KLF11, MAP1B, SAMTOR, PAPSS2, EPHX3, THBD, MCTP2, RSRP1, STX12, KCNK3, PREX2, COL23A1, RHOJ, RPS4Y1, IER3, PSME1, FTH1, TPM4, NRIP1, PDLIM1, COL6A3, CRTC3, RNASE4, GCN1, CPE, CREB5, TUBB2B, IGFBP6, SLC22A3, USP22, IMPA2, MFGE8, CACHD1, PPP1R15A, CCN1, SLC3A2, CNNM2, SRSF10, PDE4D, ANG, ACTB, POSTN, EDN3, LAMA4, ARID5A, DAPK3, SCX, RGS5, FBXO34, COL1A2, CACNB2, TBX3, TRIB1, BCAS3, MCL1, TCIM, NPY, NIBAN1, DIPK1B, PCDH18, FILIP1L, MAP3K5, UBALD1, PER2, TF, SERPINE1, MTUS1, CSRP2, CA4, LPL, IRF2BP2, SLC25A25, GRK3, PLCE1, RPL23A, ACAD10, GSTK1, PLA2G2A, CSRP1, ECRG4, CCN4, FGF14, RBPMS, PLA2G5, RAPGEF5, GADD45G, ARHGAP32, SORBS2, ZBTB16, MTARC2, FERMT2, ATP6V0D1, GCGR, OS9, PRELP, UST, HDAC4, TBX4, AMOTL2, PLSCR1, WWOX, ADIRF, FHAD1, LRRFIP2, SNTG2, MMP2, PPP1R14A, LUM, NPR3, AP2B1, ARID5B, FOS, SWAP70, JUND, PDE5A, FOXS1, VWF, ADORA2B, G0S2, SPRY1, RPL35, CLEC11A, TNS1, MRPL54, ARHGAP24, ACTN4, ANGPT2, ID3, KITLG, NFKB1, TRPC4, SNAI2, THY1, GUCY1A2, NEGR1, PKD2, ACTA2, RGCC, TCF21, AOPEP, PELO, PLSCR4, PALLD, SAT2, NREP, PDE7B, ERC2, CALD1, FAM13C, B2M, NR4A1, FHL5, MATN3, SGCZ, RPS24, ATG13, CD8A, DDIT4, EGFL7, LPP, ALDH1A1, UCHL1, RGN, ADH1B, CRIM1, PHLDA1, SLC6A12, RRP7A, GPC5, MXRA8, CRYAB, TRIB2, DNAJB1, RERG, RRAD, IFFO2, TGFB1I1, TSC22D1, FOSB, FAM3C, EFHD2, EDNRA, PDLIM3, EXT1, BMP4, DBI, RASSF1, JADE3, FBXO9, SOX4, MDK, SH3RF1, C7, HBB, JUN, TMOD1, SPRY4, MAFF, SPARCL1, GEM, VAV3, SLCO3A1, GPRC5C, PALM, ATF3, PPP1R12B, SAMD4A, IFIT2, PDLIM2, SNTB1, MGP, ACTG1, ZFP36, CARD11, LMOD1, EPDR1, FRY, ARL6IP4, LIN7A, DNAJB4, KLHL23, BAMBI, USP9Y, GALNTL6, EGFL6, EXOC6B, LMO4, COL3A1, BST2, HOXB5, PGRMC1, RPA3, ZC3H10, CLEC14A, GYG1, LPGAT1, SERPINF1, CCDC9, DOK6, PNRC2, ADD3, RPSA, CALCRL, TMEM201, POU6F2, ATP11A, OAZ2, CFL1, FOXO3, PER1, SFXN1, PKNOX2, NBEA, CBFA2T3, ATXN1, CEBPD, DUSP16, GADD45A, RPL28, MGAT4B, LRRC10B, EPS8, MFAP4, BTG3, SYN2, ABCD2, SLIT3, ZNF503, FILIP1, MYADM, BICC1, IDH1, FKBP5, CYGB, AP3M2, FOXF1, DCN, NR1H3, SERTAD3, APOLD1, CCDC102B, PLXDC2, HSP90AA1, MT1E, DGKH, APOE, IFI6, KCNJ8, SOCS3, KLF6, ZNF521, GSTM4, ABI3BP, INPP4B, CITED2, UXS1, TRPC6, ID2, SERPING1, HSPB1, GAS6, HIBADH, SERTAD1, H4C8, MFAP2, HEYL, DLC1, DACH2, LMO3, SERINC2, PTP4A3, BCHE, GRN, TNFRSF12A, BTG1, ENC1, GALNT9, ADAMTS12, NBEAL1, AFDN, LGALS3BP, NSD1, HRH2, LEF1, SELENOM, CTDSPL, REEP3

Column: ppat.1012456.s013.xlsx-Smooth_Muscle-Unnamed_0
Genes (320): SERPING1, PALLD, CCN1, H4C8, HEYL, FOSL2, NGRN, SYNPO2, ZFP36, RHOB, COXFA4, COX6C, SPTBN1, SAMD4A, JUND, SWAP70, GUCY1B1, SORBS1, OGN, RPL35, NR4A3, ARID5A, GLO1, ATF3, CFH, TARS1, MZT2B, ADIRF, IFI35, SNX5, TGFBR3, PCDH18, CPE, COXFA4L2, BTG1, EFEMP1, GJA4, ABLIM1, TAGLN, ATG13, PPP1R14A, HBB, DUSP8, TECR, CCN2, COL1A2, DNAJB4, GSTM4, CALM3, FXYD5, RERGL, CCNL1, EPHX3, CCDC186, PDLIM3, SPARC, HEBP2, VSNL1, SLC40A1, RUSC2, MT-ND4L, CCDC80, MTUS1, RPL19, BRD7, SLMAP, FOS, EPS8, THBS1, PAPSS2, C1R, RPA3, HMGB1, FOXF1, DUSP1, NDUFB10, IFI27, SF3B6, CDKN1A, SEC24D, TCIM, SLIT2, MT-ATP8, IFI6, RASSF1, ANXA6, SYNE2, CAVIN3, ADAMTS1, DBI, RPS20, FAXDC2, SELENOM, COL3A1, NR4A1, THY1, RBPMS, FHL5, CRIM1, SLC2A3, CSRNP1, CDC5L, POMP, TIMP3, RGS16, TSC22D1, ADI1, YBX1, FST, LUM, TPD52L1, EFHD2, CD74, EPDR1, CNN1, BTG2, NIBAN1, EDN3, MYOCD, FADS3, RGN, NOP14, USO1, MT-CYB, MT-CO1, RPS12, TMBIM6, SLC25A25, MFGE8, THYN1, BAMBI, CITED2, PPP1R15A, METTL9, GIGYF2, TNFRSF12A, JTB, MYOF, MFAP1, YWHAE, RAD21, TMEM201, BAG3, GPC6, SERPINB1, MT-ATP6, DEPP1, MYADM, CHRDL1, ID4, FOXS1, PDLIM7, RPL39, TP53I13, FKBP5, SPRY1, C1RL, AMOTL2, RPS24, SERPINF1, MT-CO2, NID1, LEPROT, PRKG1, MCTP2, JUNB, JUN, LAMTOR2, CEBPD, MRPL54, PTP4A3, LMOD1, FTH1, LGALS3BP, TIMP1, PON2, PDZRN3, ZC3H13, RPS4Y1, DGKG, SIVA1, FOXO3, AOPEP, ACTG2, HIBADH, MDK, HIGD1B, BABAM1, ADORA2B, RNF216, NEXN, FAM162B, HERPUD1, DNAJB6, ACTA2, PHF1, PTN, TNNC1, HINT1, CA2, MCL1, NFKBIA, MT-CO3, PHLDB1, CRYAB, LPP, RPL28, RPSA, SERTAD1, ZBTB16, ZC3H10, PLCB4, GEM, RRAD, CSDE1, SAMTOR, SLC3A2, LATS2, ATP5MC1, RAMP3, POSTN, GUCY1A1, TF, DNAJA1, MAFF, RARRES1, MAP1B, RIGI, PPP1R12B, PSMC5, C7, BEX1, PPP1R12A, HDAC7, CALCRL, SCN4B, APOLD1, CYB5B, RAPGEF5, MX1, ID3, DIPK2A, MT-ND5, ANKZF1, RPL23A, RGCC, MYH9, PER2, SLC38A2, PMVK, OS9, ADH1B, PDLIM2, EGR1, ADD3, VASN, GSTK1, HOPX, TMSB10, SOCS3, EIF5, SULT1C4, RPS21, MT-ND6, B2M, EPB41L2, NMD3, MYO1D, KLF6, CSRP1, PDE5A, FOSB, LRRFIP2, SCD5, TJP1, CREB5, DTNA, ALDH1A1, ZNF592, IMPA2, CCN5, ARID5B, SPOP, MT-ND2, GPBAR1, SEC61G, PELO, TSC22D2, EGFL6, ELL2, SYNE1, MAP3K5, CFD, XPC, SERTAD3, CHD3, PRSS23, RIC8A, TBC1D1, C11orf96, TSC22D3, CRLF1, GADD45B, GRHPR, CRIP1, SERINC2, C1S, S100A4, LYPLA1, MINDY2, GNG5, THBD, MT-ND4, PAWR, PDGFRA, PRDX1, DAPK3, SRI, DCN, HNRNPH2

Column: ppat.1012456.s013.xlsx-T_cells-Unnamed_0
Genes (684): AGER, PIK3R1, GADD45B, CYB5D2, PNMA1, TMEM63A, RAB11A, ANXA6, MTREX, GAPDH, DAPK2, MATK, GZMB, RPL35, MZT2B, ETS1, DEDD2, RABAC1, CD151, TAMALIN, HSP90AA1, SSBP4, PRR5L, FKBP5, RPS20, PRMT9, TNF, CD69, RGS9, VMA22, FNBP1, EEF1G, CST6, HERPUD1, SUMO3, STX11, STAT4, GOLIM4, PDE4D, MAP4K2, ARF1, H1-4, TBC1D24, MAP3K1, TNFSF10, NUFIP1, CCNL1, CEP112, GPBAR1, CST7, P2RY8, SPN, ABRACL, ARHGDIA, XBP1, NDEL1, GABARAPL1, GSN, SLCO3A1, TIAM1, CCR7, ANTXR2, TNFAIP3, TBC1D5, BIRC3, HNRNPDL, PRR5, MYL6, GIMAP4, RASGRP1, TIMP3, LCP1, TNFSF14, ATXN7, PPP1CC, ATF3, RPL10A, RASGEF1A, EED, ODC1, GOLPH3, SELENOH, CERS6, CD4, GIMAP7, KLRD1, LBR, FLNA, RFTN1, EMP3, HCST, LEF1, BST2, ISCA1, VIM, PICALM, UBE2J1, RPS8, ATP6V0A1, CFLAR, PRDX2, TMEM181, RGS10, TNFSF12, ICAM2, PDE4A, IL6ST, STAMBPL1, ARRB2, EIF3K, TLK1, IFRD1, SFTPC, TESC, MAP4, CD52, ZEB2, TCF7, TIGAR, NFKBIB, PER1, LUC7L3, APBB2, MT-ND2, DPH6, ADD3, GNB2, CCL4L1, UBE2E2, ELOA, SPATS2L, SLC35E1, HSPH1, MT-ND4L, PXN, KLRB1, IL16, PTTG1IP, DUSP2, IFI27L2, PHF1, ARIH1, NR4A1, SYN2, FAM107B, RAPGEF1, PNPLA8, TMEM50A, CYCS, NSD3, TRMT10C, DDIT4, MXD4, MT-CO3, RNF149, ADAM8, SFRP5, DUSP1, MAP2K3, GPR174, ARHGAP32, TBX21, DNAJA1, SERPINB9, CASP12, NEDD9, RPL9, SLC25A4, RASGEF1B, SELENOK, SLAMF7, HSBP1L1, ATP1B3, FGL2, AFF3, ST6GAL1, PRKACB, PPP2R2B, LNPEP, SLC2A3, GNAL, RARA, FASLG, SMAD7, ANXA1, HSP90B1, ARF6, PLEK, TMEM131L, PDK1, NSA2, RUNX3, NCOA2, BACH2, SARAF, RIPOR2, GIMAP6, SP140, SYTL2, LIMD2, MTPN, RASA2, COX7C, MBNL1, SCN2A, LRRFIP1, JAML, NR4A2, MOB4, PBXIP1, RGS2, PCED1B, TBC1D10B, IQGAP1, RPL7A, SNX29, SOCS1, CEMIP2, RPS23, NR1D2, RPL39, TEC, RETREG1, RFLNB, CAST, ZRANB2, TPD52, TOB1, ARL5B, GAS7, CD8A, UBE2S, D2HGDH, NDUFAF8, EEF1B2, HEG1, AP1S2, RPS13, TNFSF13B, CRTAM, PRKX, ACTN4, FRMD4B, ADGRE5, TAGAP, SRGN, BHLHE40, CLIC1, CRY1, RGCC, CSRNP1, ELMOD3, ZNF638, EFCC1, ZNF331, SFXN1, GLUL, MYLIP, CHD3, ZCCHC7, NPAT, PTPRCAP, LAIR1, KLF6, VOPP1, NFIL3, EHD4, PLP2, JUND, GPR65, DDX5, ITGAX, NR3C1, ETS2, RPL22, VAV3, RBM38, NFKB1, ABLIM1, TTC39C, PPP1R12A, EIF4B, EVI2B, GUK1, APOBEC3D, NFKBIA, PTPRJ, MT-ND4, CDC14A, ACOT13, BCL2A1, PTP4A1, JUN, EIF5, RPS24, SLC2A4RG, PDZD8, GADD45A, RGS1, DNAJB6, PPID, DUSP5, GPSM3, RPL28, UTY, SLA2, RAB5A, TNFRSF1B, RBL2, RNASE1, MYO1G, RAPGEF2, TIPARP, DNAJC1, IL10RA, RPL19, CD63, SERPINA1, DGKA, MAN2A1, SIK3, DENND2D, RPS21, CD7, CKS2, RAB8B, CNTNAP2, ETFB, CCL5, CMC1, MTIF3, TNIP2, ATP2A3, GPR160, CTSH, RPS28, RPS7, XCL1, PM20D2, HSPA5, PRF1, PCNX2, OAZ1, CSF1, GNA13, ETF1, RHOA, THYN1, SAMSN1, SAT1, SH3KBP1, REL, KLF3, TENT5C, RCAN3, ARHGAP26, MICAL2, TTC24, RPL37A, BTG2, NAP1L1, STING1, RRP7A, LTB, GPR183, TMEM204, PMAIP1, CD96, CXCR4, THADA, TASP1, ELOVL5, EFHD2, HNRNPA0, S100A10, CLEC2B, ISG15, DDX3X, EML4, DNM3, RPL27, SRSF5, MBP, SH3BP1, PDCD4, MIDN, CLEC2D, H2AC6, CHST11, CR1, DNAJB1, CD38, EXOC6, PTPN22, METRNL, PARP8, GZMM, S100A6, RPSA, PIK3CD, DENND4A, PIK3AP1, IFNG, SURF4, SH3BP5, SNTB1, MT-CYB, MRPL14, LMNA, AP2M1, NIBAN1, USP36, ACTN1, ZBTB20, RPL3, TPM3, LDHB, RPL18, SERPINB1, IMPDH2, CEBPD, RHOF, TMEM243, IKZF1, ERN1, IL2RB, ARF4, PIK3IP1, TGFB1, ME2, IL12RB2, RPL38, RNASE6, CPT1A, ID2, WDR13, JAKMIP2, CAPG, SP110, CD79A, FOSB, SELENOT, IPCEF1, EIF3E, EPB41, MYO1F, PLAAT3, FMNL3, SAMTOR, HERC4, STK17A, APBB1IP, MCUB, ADORA2B, B2M, RNF19B, FXYD5, RPL35A, CCL3, PPP3CA, GIMAP8, PNISR, MT-ND3, ALOX5AP, ATM, IRF1, IMP4, LMO4, TCIRG1, MT-ND5, RPS12, MT-ATP6, S100A4, FOSL2, CHMP7, GRAP, MT-ND6, STK38, ADIRF, ZNF493, UBB, JUNB, TMEM123, ASL, SYTL3, NBEAL1, UPF2, CD83, PIK3R5, RPL24, BCL7C, PDGFD, SLC39A10, ZC3H10, ITGB2, CYSTM1, CACYBP, RPL8, ANXA2, YPEL5, ZNF107, CMA1, NXPE3, DHRS7, CAPN2, IVNS1ABP, OXR1, TYROBP, RPS3A, PRDM1, KLRF1, ERBIN, RPL5, KDM6B, IL17RA, SSBP2, EEA1, MARCKSL1, RAP1GAP2, RASGRF2, RPS26, MYADM, RAP1B, SELL, ADRB2, MARCHF3, HOPX, BABAM2, FCMR, SQSTM1, CD44, SERTAD1, RBM8A, TIPE2, RPS16, DIP2C, IFI27, SLC29A1, STMN3, CDV3, PPM1J, CCR6, N4BP1, EPAS1, RBPMS, KCNQ5, LFNG, SLC3A2, ST6GALNAC5, RPL32, MAP3K8, SFTPA1, ZNF706, MT-CO1, MLLT3, THEMIS, GNB1, ARHGEF7, SATB1, STK39, KLRG1, LYAR, ZFP36L2, PPDPF, GSTK1, RPS4Y1, ITGA6, PPP1R15A, SLC30A7, RPIA, NR4A3, ID3, HERC3, RPL12, CA6, FUOM, YWHAZ, PLIN2, PRXL2C, FNTB, CX3CR1, TSC22D3, CIB1, TAGLN2, AHNAK, IL4R, TMIGD2, CREM, SNRK, CPD, GLIPR2, EIF3M, ZFAND5, MT-CO2, CLEC12A, RAB27A, CTSW, EIF3L, MT-ATP8, MICOS13, STAT1, RPL23A, CDK17, GPHN, INPP5D, ARAP2, CEP170, SH2D2A, RPS5, ADAM23, RAMP2, ORAI1, MAML2, TBCC, RPS9, MAPK1IP1L, HNRNPH2, DOK2, BICDL1, CEBPZ, MCL1, MYL12B, SERTAD3, G3BP2, NKG7, FMNL1, HPGD, ELK3, TESPA1, LGALS3, ZC3H12A, NSF, TUBB2B, SLC38A1, CLIC5, LDLRAP1, PLK3, TUBA4A, PRKCH, PRR13, BBLN, TUBA1A, TSPAN2, CDKN1A, MRPL54, ZFP36, CRIP1, TRAF3IP3, BTLA, ATP1A1, HMGB2, ARHGAP15, ECHDC1, MAML3, SFTPB, TGFBR3, RORA, MALT1, GSTT1, TGFBR2, CHI3L2, GPR141, SLC14A1, PREX1, ELL2, IFI6, PAOX, EZR, PDE4B, SLC12A6, EGLN3, SRI, FOS, TAF7, RBBP4, UBALD2, NHERF1, SEPTIN6, LAP3, TSPO, RPAP2, DNTTIP2, RPS4Y2, PECAM1

Column: ppat.1012456.s013.xlsx-Vein-Unnamed_0
Genes (324): FGL2, ZC3H10, TXNIP, PRX, MT-CO2, FAM107A, MRPL41, STAT1, SPTAN1, PTGDS, SAFB, NDST1, WWOX, USP9X, COPE, RPS21, JUNB, POMP, CFD, GPX4, ISCA1, UTY, ZBTB35, IFI27, NAPA, PRSS23, ZBED1, ROBO4, MMP16, GSTM3, LAMA4, SPARCL1, ADIRF, KIF5B, EIF5B, ETS2, TULP3, NDRG4, RPS16, PDK4, SERPINB6, HERPUD1, MT-CYB, CD82, SOX4, NME2, FN1, PPDPF, HSPG2, RGMB, SKAP2, MT-CO3, CADPS2, CTIF, CCND1, HSPB1, SMAD6, DDX60, KLF2, CCN2, TCN2, CIRSR, RAMP3, ATP5PD, RNF115, SNRK, MTUS1, MXD4, CAPZA1, COX7A2, UBE2L3, RPL35A, SERPINE2, PBX1, MYL9, EML4, SLC25A43, STX12, EXT1, GPR146, RPL4, TBCB, MT-CO1, ADGRA2, MARCKSL1, TPD52, ID2, ROMO1, TSPAN14, TNNC1, RPSA, CACYBP, ZNF521, F11R, MX1, HIF3A, ETFA, HSPA4, RBX1, RPL23A, NR4A1, STK38L, DOCK9, SGK1, SNRPG, SKIL, TMEM100, FOXF1, FOS, TIMP3, HNRNPH2, FBL, GLS, MFAP4, SELENOM, PDAP1, RAB31, SEPTIN2, TPM1, EFNB1, HMGB1, RASGRP3, TNFRSF1A, DUSP1, LSM10, TMTC2, FLI1, CDC42BPB, PNISR, CDC25B, SOCS3, MYRIP, MZT2B, PLA1A, S100A13, MYO1D, MCC, TSPAN13, MINDY4, RSPO3, UBB, IFNGR1, PDE1C, MEIS2, RIN3, TSC22D3, FAM171A1, KLF9, CLDN5, CLEC3B, LPL, WNT9B, CD74, LRRFIP1, EDN1, IFI44L, IFI6, MT-ND4L, ANKRD37, MCUR1, ANKRD10, IFIT2, ADGRL2, ARPC5L, SNRPD3, FIS1, RNASE1, HSP90AA1, LFNG, PAPOLA, SLC2A3, RUNX1T1, IFIT1, FKBP3, SMG6, BAG3, SEPTIN11, PLK2, NEDD9, AFF3, SLAMF1, TIMP1, GRB14, SLPI, STARD3, RUNDC3B, ABI3BP, ALKBH7, MT-ATP8, TUT4, PLCB1, PPFIBP1, TAGLN, DHX36, CLEC14A, EGR1, DDIT4, CLU, RPL6, CA4, VCAM1, AFF1, IGF2, RPS24, PINX1, APOLD1, MGST2, ZNF664, TBC1D10A, SAMTOR, NKAIN2, DCN, TMEM11, IL7R, MT1X, TNFRSF12A, ABCG2, CREG1, RPS15, CCDC6, S100A16, TRIM8, HYAL2, FAXDC2, HSPH1, ADA, ACTG1, CHST12, ITGA6, SH3BP5, CRIP1, RBPMS, RAB11FIP1, ZFP36, HEG1, ACOX1, TMEM258, GLUL, ELN, PRDX6, AKAP12, RASSF3, BCL3, TAC1, PLCB4, UQCC2, CHCHD2, PPP1CC, G3BP2, ARL15, ZDHHC3, ADORA2B, ZNRF3, PRXL2A, PNN, NAP1L1, RGS5, UQCRC2, HNRNPH3, PSMC3, SNTB1, SPRED2, SPRY1, APOD, PDE4B, RPL28, DNAJB1, USE1, ROCK2, MT-ND6, LRRC32, IFIT3, SERINC2, MT-ND5, VWF, ARHGEF2, DLC1, JUND, RPL24, ZBTB16, CCSER1, ATL2, DUSP6, RPS12, LENG8, FOSB, IRF9, RPS4Y1, FKBP5, HS3ST1, MRPL51, DDAH2, RPL35, PDE4D, MT-ND2, JUN, CCND3, NCK1, RPL19, TRIM38, CD36, KTN1, SERPINB9, ST6GAL1, STK17A, TMSB10, KCTD12, GSN, SNX5, SCN2A, PROCR, MYL6, RPL39, UBE2E2, CD38, ENG, LIFR, GPBAR1, RB1, MAOA, SYNE2, RPS4Y2, PAK4, RAB7A

Column: ppat.1012456.s014.xlsx-Fig_3G-id
Genes (17): OAS1, ISG15, OAS3, IFI6, IFIT5, CXCL10, MX2, ISG20, IFIT3, IFI27, STAT1, RSAD2, IFIT2, OAS2, IFI44L, IRF7, MX1

Column: ppat.1012456.s014.xlsx-Fig_3H-id
Genes (13): CXCL10, CCL20, CXCL11, CCL22, CCL5, CCL2, CXCL8, CCL7, CXCL3, CCL8, CXCL9, CCL4L1, CCL3

Column: ppat.1012456.s014.xlsx-Fig_3I-id; ppat.1012456.s014.xlsx-Fig_4C_S8_A-D-Unnamed_27; ppat.1012456.s014.xlsx-Fig_S6C-Unnamed_9
Genes (8): TNF, IL6, IFNB1, IL7, IL10, IL1B, IL15, IFNG

Column: ppat.1012456.s014.xlsx-Fig_3J-id
Genes (8): IL1B, IL1RN, CASP1, IL18, AIM2, GSDMD, IL27, NLRP3

Column: ppat.1012456.s014.xlsx-Fig_4C_S8_A-D-Unnamed_3; ppat.1012456.s014.xlsx-Fig_S6C-Unnamed_21
Genes (8): IL1RN, NLRP3, AIM2, CASP1, PYCARD, GSDMD, IL1B, IL18

Column: ppat.1012456.s014.xlsx-Fig_4C_S8_A-D-Unnamed_9; ppat.1012456.s014.xlsx-Fig_S6C-Unnamed_3
Genes (18): IRF7, OAS2, CXCL10, IFI44L, ISG20, MX1, IFI6, IFIT2, IFIT3, MX2, IDO1, STAT1, OAS1, GBP3, ISG15, IRF1, IFI27, IFIT1

Column: ppat.1012456.s014.xlsx-Fig_4C_S8_A-D-Unnamed_15; ppat.1012456.s014.xlsx-Fig_S6C-Unnamed_15
Genes (12): CCL3, CCL4L1, CCL8, CXCL8, CCL22, CXCL3, CCL18, CCL5, CXCL11, CCL2, CXCL9, CXCL10

Column: ppat.1012456.s014.xlsx-Fig_4C_S8_A-D-Unnamed_21
Genes (14): MLKL, CASP1, UBB, PSME2, YWHAH, CFLAR, GSN, TNFSF10, PSMB8, PSMB9, KPNB1, IRF1, HSP90AA1, PSMB10

Column: ppat.1012456.s014.xlsx-Fig_S5B-id; ppat.1012456.s014.xlsx-Fig_S5C-id
Genes (35): IFIT3, SOD2, LRRIQ1, CST6, MRC1, FCER1A, CD68, MARCKSL1, CHIT1, CCDC50, CD3D, SCGB3A1, KIT, NKG7, SCGB1A1, CD14, IRF8, APOE, MARCO, GZMB, TPPP3, SELL, MS4A1, CD3E, CLEC9A, FLT3, TREM2, IL1RN, CSF3R, APOBEC3A, LAMP3, CD1C, CD79A, CD163, CCR7

Column: ppat.1012456.s014.xlsx-Fig_S7A-Unnamed_3
Genes (38): CPE, ALDH3A1, LBH, SCX, ADGRL4, CD19, MFAP4, PRSS23, CCDC80, CD3D, AGER, CLU, HOPX, CD69, THBD, PECAM1, DCN, TAGLN, KRT5, FBLN1, MS4A1, GJA5, PGC, ICAM2, TP63, ACTA2, IGFBP3, IL7R, LRRIQ1, CD3E, PDGFRB, S100A2, SPON2, EDNRB, G0S2, PDE4D, TNC, SFTPA1

Column: ppat.1012456.s014.xlsx-Fig_S7B-Unnamed_3
Genes (10): MS4A1, DCN, CD3E, CD19, JCHAIN, CD3D, PECAM1, CD4, FCER1G, CD8A

Column: ppat.1012456.s014.xlsx-Fig_S7C-Unnamed_3
Genes (27): CCDC50, EGFL7, CD163, APOBEC3A, CD3E, SFTPA1, KIT, CD14, DCN, XCR1, CD68, APOE, CCR7, SIGLEC1, IRF4, CD3D, CCL18, FLT3, TREM2, CLEC9A, FABP4, IRF8, MSR1, MRC1, NKG7, S100A8, MARCO

Column: ppat.1012456.s014.xlsx-Fig_S7D-Unnamed_3
Genes (28): HOPX, ACTA2, CD3D, CPE, TNC, CD19, AGER, TAGLN, ADGRL4, EDNRB, IL7R, CLU, THBD, LBH, CCDC80, KRT5, MS4A1, G0S2, MFAP4, FBLN1, PRSS23, ICAM2, PDGFRB, CD3E, IGFBP3, SPON2, SCX, GJA5
